Source: Rummagene, which extracts columns of genes from supplementary tables. Genes are given as human symbols even where the study used another organism, and not in the table's order.

Genes (103): ARHGEF25 ENTPD1 GRIA4 GPR107 C4A TNFAIP6 SEC11C MMP16 CREB3L4 SERPINA4 KRT17 TUFT1 CD74 ELL2 MXRA8 NDUFS4 PLA2G10 NPC2 LRRC19 LAG3 CRABP1 MBD4 LOXL2 SETMAR GMEB2 SPINT1 CTSH MGAT4B CD96 KLK4 CHI3L2 CPA2 DNAJA4 SLC14A1 RNF149 NELL1 IL1RN CRLF1 ESR1 GAPDHS GPC1 MYCT1 CRHBP OPALIN TMUB2 MRPL33 IL5RA CTSF TXNDC11 REPIN1 IFNA7 HNF1A MAP2K4 ARHGAP30 EDAR FGF23 TENM4 SLC25A18 ISCU CHST5 FCRL1 ST8SIA3 HAT1 MXI1 NDUFV2 DEPP1 UGT1A8 TAX1BP3 SYT5 HEG1 TIRAP LRP1 ANAPC7 COL9A2 CD40LG PIR RETREG1 DUSP16 NSF LRCH4 CAPN3 GNPNAT1 RPN1 APPL1 MICB NEURL4 MANSC4 PRTN3 PSG2 CCL19 GLO1 GFAP CIAO2A CFI CEACAM21 MZF1 PUF60 ENTREP1 ERAP1 ZNF75D IRAG2 EHBP1L1 CD58
Column: jir-18-17561.nxml-Table_2-Corresponding_Gene

Paper: PMC12718514
